Gene lists read by software from the paper's tables and supplementary files (Rummagene). Names were converted to human gene symbols, whatever the organism studied; row order is not kept.

Genes (197): TXNRD2, RIOX2, SPATA2L, HINFP, AP5Z1, TP53RK, RBM45, CHURC1, PPT1, PGRMC1, DDX21, DHRS7, PANK3, WDR36, NMRK1, SP110, DRC9, LPCAT2, MTRR, ATOX1, ACOT2, BECN1, DSG3, RPL9, C1GALT1, EXOC4, MED28, HEATR1, TNFRSF10D, SLFN12, SLC15A2, TRIM4, HIF1AN, CHKA, ADI1, FPGS, GIMAP7, KLF2, L3HYPDH, GNS, ROCK2, ZNF417, PTER, CRIPT, NAB1, ARPC5, PPP2R1B, MTRF1L, BLOC1S2, WDR41, XPR1, CEP41, HLA-DQA1, SLBP, POLR3G, SURF6, LSM8, IGFLR1, OSGEP, HIPK3, ZSWIM7, WFDC3, SLC35F5, TTC9, MED4, DFFB, RABGEF1, NDUFS5, TMEM33, ERMAP, ESYT2, IRAK1BP1, MTHFD2, RPL22L1, METAP1, GNAL, SOD2, TMX1, NDUFS1, PARP8, TMEM176A, SELENOI, ZNF117, MRPS18C, RPAP3, GM2A, POLR1A, SRD5A1, MTF2, ADAM22, KCNAB3, MOCS2, IL13RA1, HLA-A, MDN1, RNF41, GGCX, CACUL1, ITGA4, MKKS, CFL2, CERS4, GIMAP1, PIAS2, WDR73, MIER1, DPY30, SLC35E3, TMPO, SFXN1, ARF3, B4GALT1, SUDS3, NREP, ITGAV, ISG20L2, EIF2A, RNF169, SMC2, STK17B, ARMC1, NDUFV3, ACACB, SCCPDH, P4HA1, ZNF483, PPM1K, PDZD8, H2AZ2, AVL9, GCFC2, ENTPD2, CERS2, SNAPC3, SPTLC1, NCR3, TRIP6, NUDT19, KIAA0753, CYP51A1, DIP2A, ENOSF1, IRF5, RIGI, ALDH6A1, UTP4, EIF2AK1, NCAPD2, ELL3, WDR33, PAM, ESF1, LPCAT1, SACM1L, ACO1, NFKBIE, OPTN, C9orf78, AMFR, DMXL1, SDR42E1, DIP2B, ACTR2, CHDH, TFIP11, ZNF737, B3GLCT, RAB11FIP1, PHLDB3, MS4A7, WASF2, CCNG1, KMT2C, SHMT1, HNRNPDL, OTULINL, BAG2, TNFRSF11A, TBXA2R, CEP43, ATP8B1, MYO9A, ARL6IP5, LRRK1, ZNF732, ADGRE1, GATB, PJA2, YIPF3, UGGT1, BAG1, APOC1, MARCHF1, XPO4, MARCHF8, BCAS4, CRAT
Column: pgen.1008977.s009.xlsx-Whole_blood-Gene_Symbol
Caption: 5% with a pA-QTL in at least one tissue (see examples in Fig 2B–2D; **S3 Table**)  PAS pA-QTLs and their association with eQTLs and GWAS SNPs.(XLSX)  Click here for additional data file

Paper: PMC7451987 (part 5 of 5)
